Source: Rummagene, which extracts columns of genes from supplementary tables. Genes are given as human symbols even where the study used another organism, and not in the table's order.

Genes (57): ABCD2, ABL1, ACE, ADA, ADRB1, ADRB2, AHCY, AKT1, AKT2, BACE1, BRAF, CASP3, CDK2, COMT, CSF1R, CXCR4, DHFR, DPP4, DRD3, EGFR, ESR1, ESR2, FABP4, FDPS, FGFR1, FNTA, GRIA2, GRIK1, HDAC2, HDAC8, IGF1R, INHA, JAK2, KIF11, KIT, LCK, MAPK1, MET, MMP13, NOS1, NR3C1, NR3C2, PARP1, PDE5A, PLK1, PPARA, PPARD, PPARG, PTK2, PYGM, ROCK1, RXRA, SRC, THRB, UTP25, WEE1, XIAP
Column: pone.0220113.s016.xlsx-Sheet1-Unnamed_0; pone.0220113.s013.xlsx-Sheet1-Unnamed_0
Caption: AUC for each target is significantly decreased (AUC values of AD dataset are in **S6 Table**)  AUC values for the 102*102 cross-target prediction by ligand-only CNN models tested on the AD dataset.(XLSX)  Click here for additional data file

Paper: PMC6701836
